Paper: PMC10806043
Gene lists read by software from the paper's tables and supplementary files (Rummagene). Names were converted to human gene symbols, whatever the organism studied; row order is not kept.

Column: 41398_2024_2740_MOESM1_ESM.docx-3-Gene
Genes (247): APC, DCX, RPS26, RPS28, NIPA2, PHPT1, MSX1, CDK2AP1, EIF2AK1, CD93, SEC14L1, RPL38, SKIC3, UBE2J1, ARHGAP18, CBL, MAP1B, RGS5, IFT57, GPR4, STX6, SFRP1, MT-ND4, SRGAP3, TOP2B, HLX, YWHAQ, EID1, SH3BP5, VEGFC, CALM1, IGFBP5, PPP4C, IPO11, RTN4, RPAP2, PCDH1, MYO1B, NETO2, GNG2, DNAJB6, BCL6B, KIFBP, SUB1, NR2F1, TMEM255B, ADGRL4, DDX5, TUBB2B, APLP1, YWHAH, ITGA9, HSPH1, YBX1, RPL7, NME4, ARHGAP29, ERG, SLC38A1, HOXD1, HOXB5, MYLK, GIMAP4, KLHL7, YES1, HES4, NREP, DYNLL1, CRABP1, AFP, ELAVL2, CDKN1A, OCIAD2, HES1, TPBG, RNF144A, PON2, CDC42EP3, ITFG1, EMX2, ZSCAN9, BTG1, SOX11, PRND, CHMP3, MT-ND3, PCSK1N, TP53I11, SESTD1, PLVAP, RAP2B, RPS27L, HIGD1A, MDM2, ABCG2, STMN4, F2RL3, PGF, HBG2, MARCKSL1, GABARAPL2, CUL3, IFITM3, RPL28, PEA15, FSCN1, MT-CYB, LEF1, EPS8L1, RGS16, HNRNPA2B1, KCTD3, ZMAT3, ZFHX4, SMAD1, BAZ1B, MAP4K4, NHERF2, RPS21, ESF1, DUSP6, CHST1, SYT11, CCND1, PRSS23, EHD4, STMN1, ZFP36L2, CNTNAP2, ARRDC3, IL32, MT-ND5, CRHBP, SF1, PLK2, MORF4L2, RPS29, TPM4, TMSB15A, RNF150, APLN, HYAL2, MAP1S, RAPGEF5, TTYH1, HTATSF1, TCF4, ZFP36L1, ITGA2, H2AZ1, PAX6, DSTN, DAPL1, BST2, SOX2, ITSN2, FAM89A, GRK5, MED17, MLLT11, NFIB, FAM241A, ARPC2, H2BC21, MFNG, MT-ND2, HBZ, ZNF146, TMEM184B, RNF130, RALGAPA1, MRPS26, SRP9, LAMA4, CD47, CXCR4, FHL1, APOLD1, KIF5C, TTR, KATNBL1, TGFBR2, FGFBP3, FAM107B, FGF13, FJX1, EGLN1, DCK, TIPE1, CAVIN2, OSTF1, PRXL2A, TMEM88, CHD9, CNN3, CD200, HNRNPU, TUBA1A, SULF2, KCNJ2, TSPO, LIX1, FKBP1A, SYT1, SFRP2, RGCC, RAB6A, SVIP, AUTS2, ANAPC13, PLEKHA1, ATG4A, TMSB4X, MYO10, DOCK4, H3-3B, ZIC1, IGFBP2, SRSF3, H2AJ, TRIB2, AEN, ARK2C, DOCK9, TMEM230, EGR1, CARHSP1, ELP5, ZFHX3, ADGRF5, TCEAL7, STMN2, APCDD1, SBDS, ID4, KLHL2, TMEM178A, COL4A1, MT-ATP6, EIF4G2, RPS3A, CHCHD2, NUDT14, TIGAR, GTF2H2, TTC3, SKAP1
